Paper: PMC2956847
Gene lists read by software from the paper's tables and supplementary files (Rummagene). Names were converted to human gene symbols, whatever the organism studied; row order is not kept.

Column: v1.xml-Table_2-Closest_Gene_s
Genes (7): CXCL12, LDLR, MIA3, MRAS, PCSK9, PHACTR1, WDR12
